Gene lists read by software from the paper's tables and supplementary files (Rummagene). Names were converted to human gene symbols, whatever the organism studied; row order is not kept.

Genes (10): FAN1 GXYLT1 ITPR2 KMT2D LRTM3 MUC16 MUC19 RAI1 SORCS3 TTN
Column: Table_1.docx-2-Table_S3_Primer_list_for_PCR_and_Sanger_sequence_1
Caption: performed as previously described (21). The software used for WES analysis is listed in **Table S1**  Click here for additional data file

Genes (20): ABCA13 CUBN DNAH1 EPPK1 FAT2 FAT3 FMN2 HERC2 HYDIN KMT2D LRP1B MUC16 MUC19 NEB NOTCH1 PLEC RYR2 SKOR2 TTN ZFHX4
Column: Table_1.docx-6-Table_S7_List_of_most_frequency_False-positive_genes
Caption: performed as previously described (21). The software used for WES analysis is listed in **Table S1**  Click here for additional data file

Genes (5): CPLANE1 LRTM3 NSD2 SKOR2 STARD9
Column: Table_1.docx-9-Table_S10_Most_frequently_mutated_genes_in_OSCC_n_50
Caption: performed as previously described (21). The software used for WES analysis is listed in **Table S1**  Click here for additional data file

Genes (30): ABCA13 ALPK3 ASXL1 CASP8 CSMD3 CUBN EPHA2 EPPK1 FAT1 FAT2 FAT3 FMN2 HERC2 HYDIN KMT2D LRP1B NEB NOTCH1 PIK3CA PKD1L1 PLEC PTPRT RYR2 SKOR2 SORCS3 TP53 TTN USP9X WDFY3 ZFHX4
Column: Table_1.docx-10-Genes
Caption: performed as previously described (21). The software used for WES analysis is listed in **Table S1**  Click here for additional data file

Paper: PMC8666431
